Paper: PMC9444161
Gene lists read by software from the paper's tables and supplementary files (Rummagene). Names were converted to human gene symbols, whatever the organism studied; row order is not kept.

Column: main.nxml--Benchmark_function
Caption: results of the proposed SCWOA and PSO, GWO, SCA, and WOA are reported in **Table 3**  Comparison results on unimodal, multimodal, and fixed-dimension multimodal benchmark functionsAveF1F2F3F4F5F6F7F8F9F10F11F12F13F14F15
Genes (10): F10 F2 F9 F8 F12 F7 F3 ATP5PF F11 F5
